Gene lists read by software from the paper's tables and supplementary files (Rummagene). Names were converted to human gene symbols, whatever the organism studied; row order is not kept.

Genes (7): TFRC, DHODH, ALOX15, MTG1, GPX4, ACSL4, SLC7A11
Column: main.nxml-Table_3-Site_of_action

Paper: PMC11318476
